Paper: PMC6721547
Source: Rummagene, which extracts columns of genes from supplementary tables. Genes are given as human symbols even where the study used another organism, and not in the table's order.

Column: cancers-11-01166.nxml--Proteins
Caption: to H103 cells, including six proteins involved in the regulation of metal ion transportation (**Table 3**)  Fold changes of EV proteins involved in regulation of metal ion transportation (GO)H314PACSIN3CTNNB1DLG1ATP1A1ATP1B3CAB39
Genes (6): DLG1, CTNNB1, ATP1A1, CAB39, PACSIN3, ATP1B3
